Paper: PMC2894071
Source: Rummagene, which extracts columns of genes from supplementary tables. Genes are given as human symbols even where the study used another organism, and not in the table's order.

Column: pone.0011377.s017.xls-Profile6-STC-GO-Gene_Symbol
Caption: having significant cluster profiles was performed by two-side Fisher's exact test (Table S6 and **Table S7**)  Series Test Cluster of Gene Ontology (STC-GO) analysis of profile 6 and 7.(1.33 MB XLS)  Click here for additional data file
Genes (82): EIF2AK2 ENSA TXNIP VCAM1 ST6GALNAC2 ALDH2 NHERF1 CCNB1 PGK1 ANGPTL4 DEGS1 CYB561 RGS2 SMARCA4 ADSL XCL1 ACADM SERPING1 GSK3B MAPRE1 CCL20 PTPN6 IFNG ARPC1B NFKBIA ADIPOR1 ASB6 PTBP1 MDFIC TLR4 MRPS11 NDUFC1 BECN1 OXSR1 CD86 CD2 RACK1 TFG FDX1 NPPB KMO ACADS NCK1 LRP10 UBA52 CXCL9 ITGAL PNPLA2 KLF7 CCR1 CYBB VWF PLK1 GBP2 TNFRSF1A APOE SCAP SAR1B IL10RB AHCY MGST3 FADS1 LDHB DTNBP1 SUV39H2 CD163 CXCL2 PSEN1 CEBPB CD74 BCKDHB NR1H3 HADHA ECH1 B2M IRF1 VDAC1 CCL4 GRN HNRNPA1 SIRT6 C1R

Column: pone.0011377.s017.xls-Profile7-STC-GO-Gene_Symbol
Genes (31): CCNB1 MX1 TLR2 CCL3L1 DDO TLR1 EIF4A2 DNAJB1 GADD45A CAST CXCL8 TIMP1 FCGR1A HILPDA FTH1 CD72 SLC11A1 MUC20 LY96 CLN3 MEST CDKN2A ATP6V1H ARG1 C1S TNFSF13B SFTPB SUCLG2 SFRP4 EIF4A1 TNIP1

Column: pone.0011377.s016.xls-Profile1-STC-GO-Gene_Symbol
Caption: of DE genes having significant cluster profiles was performed by two-side Fisher's exact test (**Table S6**)  Series Test Cluster of Gene Ontology (STC-GO) analysis of profile 1 and 0.(0.97 MB XLS)  Click here for additional data file
Genes (46): LCN1 MGAT4C ACSL1 FASN CCL5 VEGFA CBY1 PLAGL1 PEG10 SDHD CDH11 SIRT1 MUC5AC MAOB TRA2B RAD52 SRSF6 CYP17A1 SUCLA2 FGFR2 AKR1B1 C1QA PON1 GATA2 EPAS1 QDPR SRSF11 HAS3 SMTN B3GNT5 SPINK4 IGF2 TGFB3 NPL GATM GNE TXNRD1 CTNNA1 SEC62 DLAT CLK1 SLC39A7 PECAM1 YIPF5 INSIG1 CYP39A1

Column: pone.0011377.s016.xls-Profile0-STC-GO-Gene_Symbol
Genes (13): SLPI FLNA ABCG2 SQLE CLDN4 IGFBP3 APOA1 UIMC1 SLC2A4 NCOR1 MSMO1 BTG2 MAPK12

Column: pone.0011377.s014.xls-Pathway_ofN-PRRSV_DE_genes-Gene_Symbol
Caption: Toll-like receptor signaling pathway, biosynthesis of unsaturated fatty acids, pantothenate and CoA biosynthesis, etc (**Table S4**)  Pathway analysis of DE genes.(0.11 MB XLS)  Click here for additional data file
Genes (196): PECAM1 IL10 ATG5 DPYD COL5A1 CDK4 BID PSME2 IL1A VDAC2 CTSB CXCL8 GNAI2 CCR5 FUT8 IL1B DAD1 APOA1 VDAC1 CD34 FASN TBXAS1 TLR1 SDC4 ACE SULT1E1 ATM ITGAV CD74 IGF1R COX6B1 BCKDHB SCD HSP90B1 RAD51 SPP1 CCS CXCL16 HADHA RAD52 TSPO HEXB RPL22 PSEN1 TNFRSF1A SREBF1 CAPN2 HMOX1 TXNRD1 ENTPD1 NFKBIA UBA52 ITGB2 SDHD RENBP OLR1 NOS3 FUT2 UCHL1 PTH1R FCGR3B SELL VCAM1 SERPING1 AKR1B1 HCST NFKB1 PCK2 ATP6V1H CD3D ABCG2 TGFB3 COX6C NDUFC1 PSME1 CDH1 TNC PDXK EGF APOE ATP6V1A CD247 EPHX1 C1S GANAB ACADM CYP51A1 AREG RAB5A AHCY FABP3 TLR4 CD14 DLAT KMO FCGR2B NCF1 CSF2 MAPK12 GPI ATP2A2 GHR CD8B IL10RB ITGB1 HSD11B1 IGFBP3 CYP1A1 FOS ICOS IFNGR2 HIF1A NPL C3 RPS29 ECH1 CCR2 ANGPTL4 PIK3C3 CD2 ATP2B1 COX7C PRNP FST CD40 CCR7 ADIPOR1 IFNG FTH1 CDH5 MAOB ST6GALNAC2 CD40LG JAK2 GALNS CXCR4 APP DDO DDOST F5 IRF7 CAV1 CD86 CYP17A1 FUT1 HPRT1 CTSV FADD GUSB VIPR1 TYK2 VNN1 VCL MDH1 STAT5B SPI1 MMP2 TNFSF13B CCR1 UBE2J1 SAT1 ARG1 C5 LDHB PPP2CA IL2RG STAT1 CXCR6 MSMO1 C1QA FABP5 C2 PMAIP1 GPX4 FCGR1A SERPINE1 ACADS CD8A LY96 B2M JUP EPAS1 ARAF SLC25A6 B3GNT5 ICAM1 SUCLG1 TLR2 CD55 DCN VEGFA ITGAL CD3E QDPR CASP1 CBR1
